Source: Rummagene, which extracts columns of genes from supplementary tables. Genes are given as human symbols even where the study used another organism, and not in the table's order.

Genes (8): ATP13A2 HTRA2 LRRK2 MAPT PARK7 PINK1 SNCA UCHL1
Column: 40035_2017_Article_99.nxml--Gene
Caption: the discovery of gene mutations in familial or inherited forms of PD, demonstrate that 5–**1**  Genetic causes of Parkinson’s diseaseSNCAParkinUnknownUCHL1PINK1DJ-1LRRK2ATP13A2HTRA2MAPTGlucocerebrosidase-1Other genes

Paper: PMC5655877
